Paper: PMC12131829
Gene lists read by software from the paper's tables and supplementary files (Rummagene). Names were converted to human gene symbols, whatever the organism studied; row order is not kept.

Column: spectrum.01892-24-s0001.xlsx-ST5-Unnamed_3
Genes (325): SLC6A20, TOX, RAB11A, PRKG2, NABP1, WWOX, ZNF234, AQP9, POU6F2, MTMR7, TPSG1, KATNAL1, CXXC4, EN1, ARMH4, GRM7, FOXP1, ZNF438, NGEF, PDLIM5, TMEM86A, THOC1, ZCCHC2, LSR, TM6SF2, FAT3, BRAP, ZDHHC21, CHN2, ZNF513, INSL6, INPP4B, IRAG2, TBXAS1, DNAI4, C1orf87, TAGLN, LGALSL, ADAM12, PKP3, CDC42BPB, NAT1, PSMB11, ZGLP1, PECR, HNRNPU, SDHA, SCN9A, OPCML, SLC25A27, ENAH, CIT, ZKSCAN2, ZNF189, TRIM66, SEMA4C, PITX1, SLC22A9, TRPM8, MACROD2, TAS2R41, PIK3C2B, PREX1, SYK, THEM6, SLC25A21, CNTN6, U2AF1L4, TTC7A, P2RX7, LRRTM4, CFAP299, CDH5, CD2, NTRK2, TRDN, SEMA5A, JAKMIP3, CACNA1C, P2RX1, CDS2, PRKAR1A, LSAMP, MAML2, SLC3A1, DGKH, GALNT12, EXOC3, GALNTL6, CAVIN3, NPAS3, VGLL4, TCAP, POU2AF1, TMEM258, TNIP3, SNX18, PRDM16, PRELID3A, ZNF521, SSBP2, SLIT3, EBF1, SLCO1A2, FRY, TSSK2, LDLRAD3, ZBTB7C, ABCC9, TSC1, KSR2, LRRC72, MYCL, NRG1, DLGAP4, ASTN2, IDO2, SLC14A2, NKAIN2, STARD9, GHSR, TGM6, PRPF40B, DMRT1, KDM4B, DHX35, MAST4, SLC22A1, STON1-GTF2A1L, PKN1, NOBOX, DOCK4, TEK, TMEM41B, SIK2, SGCZ, TPO, TENM2, RFPL4B, CDH12, RIN2, OR56B4, NTMT2, GLT1D1, TAFA5, ZNF831, CLDN10, SIGLEC10, SLC45A4, CHST3, NSUN4, NTRK3, SLITRK1, MIPOL1, PGBD2, MARK1, MGAT5B, TAF4, TXN2, TMEM229B, ERICH6, DDX60L, SMCHD1, RGS12, GRID1, DYNLT4, CARMIL1, RNF166, ASAH2, URB2, TNRC18, NFIC, NSD1, PALM2AKAP2, PRR29, ZBTB20, CREG1, UGT2B15, PLCXD3, POU3F3, GPATCH2L, ZFR2, TNFSF9, SUCO, LRFN5, MOB3B, XKR9, PRKG1, HCLS1, PTPRC, PTPRN2, CYP2W1, LYPD2, PSPN, TM6SF1, PRUNE2, PRRX1, SCN3A, GPR68, FGF14, CEP85L, PPME1, PET117, WBP1, ADARB2, ATP2C1, RIPK4, SLC17A3, HUS1B, MYC, IFT172, PATJ, WDR53, SLC13A3, AFAP1, KCNH5, SLC35B3, SPMIP8, TIMP4, TIMELESS, RPUSD1, SLC6A15, GLRB, WDR7, PDE4D, CSMD1, NCKAP5, TNFRSF25, L3MBTL4, HTR4, RAB12, R3HCC1L, EPHA7, HLA-DRB1, DGKI, OR7C1, IRX3, NAT2, GRIK4, PRKAA2, SLCO1B1, CYRIA, NUMBL, ADAM29, MCM8, RBM17, TMED5, ZFYVE26, ITGA8, MPP7, PRDM15, NAV3, FGG, NDN, SEC63, POU3F2, KRTAP22-2, UBTD2, CNTN4, GAP43, JDP2, EPHB1, ACVR1C, ZNF740, RBM11, RNF152, CDC7, SMURF2, SDK1, TBC1D1, COX10, CNKSR3, ZFAND4, COL4A4, SLC24A3, TESMIN, TNFRSF19, PLSCR2, PSMF1, ST3GAL5, FLT1, OPN3, IGSF5, FRMD4A, ZBTB48, SF3B1, SHISA6, MCC, ITGB1BP1, SGCG, CECR2, PAQR3, BMP5, IGSF21, NBPF3, ICA1, LEKR1, TSHZ3, ESR1, PTPRD, TNR, ZNF519, USP24, KCNB1, TACC1, LMX1B, BCAT1, MTURN, SPATA2, CTTNBP2NL, SYNE1, OSGIN1, TOMM40, PLCG2, SLC12A6, SOCS3, RADIL, WNK1, WWC1, SLC7A5, ANKS1B, TYW1, ACOXL, RBFOX1, SCGB1A1

Column: spectrum.01892-24-s0001.xlsx-ST6-Unnamed_1
Genes (77): HNRNPU, CDS2, PRPF40B, EBF1, SLCO1A2, MCM8, SLC7A5, PALM2AKAP2, PRKAR1A, MARK1, TCAP, INPP4B, GRIK4, SLCO1B1, PDLIM5, FGF14, TSC1, IDO2, SIK2, UGT2B15, CDC7, ASTN2, SGCG, ZNF521, NUMBL, SLC25A21, HLA-DRB1, BCAT1, TACC1, MIPOL1, SDHA, NABP1, PRDM16, KDM4B, MAML2, EXOC3, SLC17A3, PRKAA2, KCNB1, ABCC9, CACNA1C, SCN9A, NOBOX, HCLS1, SNX18, KCNH5, DGKI, ZDHHC21, SLC22A1, AFAP1, PITX1, DHX35, SCN3A, FOXP1, TRDN, TNFRSF25, CARMIL1, BMP5, TRPM8, PTPRC, SLC22A9, PRKG2, SGCZ, ESR1, PIK3C2B, NGEF, POU2AF1, TAS2R41, GRM7, SF3B1, SHISA6, MTMR7, NDN, TBC1D1, PATJ, DGKH, COX10

Column: spectrum.01892-24-s0001.xlsx-ST6-Unnamed_2
Genes (39): NRG1, PRKG1, TEK, TPO, TIMELESS, CDC42BPB, SOCS3, THOC1, SLIT3, CNTN4, GRID1, RBM17, SLC3A1, EPHA7, FLT1, PLCG2, SYK, TAGLN, PET117, LRFN5, PDE4D, PTPRD, MYC, CD2, RAB11A, SEMA5A, GAP43, NTRK2, OPCML, EPHB1, CDH5, IRAG2, NTRK3, CSMD1, FGG, WWC1, SLITRK1, CDH12, MPP7
